Source: Rummagene, which extracts columns of genes from supplementary tables. Genes are given as human symbols even where the study used another organism, and not in the table's order.

Genes (10): HSP90AA1, CDK1, PRKACA, ABL1, HSP90AB1, MYC, FYN, EGFR, GSK3B, PRKCA
Column: 12964_2015_Article_106.pdf-10-HGNC_symbol

Genes (10): GAPDH, TUBA1A, JUN, PIK3R1, LYN, FOS, CALM1, CREBBP, VCP, TUBB
Column: 12964_2015_Article_106.pdf-10-HGNC_symbol_1

Genes (10): TGFBR1, ERBB2, RAC1, CDK6, MAPK3, PIN1, PSMA7, HSPA1A, TK1, NFKB1
Column: 12964_2015_Article_106.pdf-10-HGNC_symbol_2

Genes (20): CLDN4, CDH1, RAP1GAP, DACH1, RBM47, S100A4, PLAU, ERBB2, FN1, THBS1, ITGB4, FGFR2, SERPINE1, VIM, LAMC2, GRHL2, CD44, ITGA6, CDH2, AXL
Column: 12964_2015_106_MOESM1_ESM.xlsx-Sheet1-EMT_implicated_transcript

Paper: PMC4432969
